Gene lists read by software from the paper's tables and supplementary files (Rummagene). Names were converted to human gene symbols, whatever the organism studied; row order is not kept.

Genes (5): PTPRC, CD4, CD8A, NCAM1, TLR5
Column: 1465-9921-14-13.nxml--2
Caption: with percent emphysema, calculated from non-contrast computed tomography (CT) scans that were available for 1**3**  Summary of correlation between percentage of lung subsets expressing TLRs and emphysema scoreTLR1TLR2TLR4TLR5TLR6TLR2/1

Genes (7): TLR1, CD8A, NCAM1, PTPRC, CD4, TLR2, TLR6
Column: 1465-9921-14-13.nxml--4

Genes (5): PTPRC, CD8A, CD4, TLR4, NCAM1
Column: 1465-9921-14-13.nxml--6

Genes (5): TLR5, TLR1, TLR2, TLR6, TLR4
Column: 1465-9921-14-13.nxml--TLR

Paper: PMC3583694
